Paper: PMC12518733
Gene lists read by software from the paper's tables and supplementary files (Rummagene). Names were converted to human gene symbols, whatever the organism studied; row order is not kept.

Column: 12672_2025_Article_3806.nxml-Table_1-Exposure; 12672_2025_Article_3806.nxml-Table_2-exposure; 12672_2025_Article_3806.nxml-Table_3-exposure
Genes (9): ARHGAP15, CARD11, CD300A, CTSH, CTSK, GSTM1, HLA-B, ITPR3, NLRP1

Column: 12672_2025_Article_3806.nxml-Table_4-Gene
Genes (13): BECN1, CCL2, CD27, CD274, CLU, CRCP, IRF4, MAP2K3, MARCO, NTN1, OLFM4, PRKAR1B, RB1
